Paper: PMC6874160
Source: Rummagene, which extracts columns of genes from supplementary tables. Genes are given as human symbols even where the study used another organism, and not in the table's order.

Column: fgene-10-01138.nxml--Gene_symbol
Caption: literature are compared using Venn diagrams in order to determine the common, overlapping genes (**Table 1**)  Overlapped genes obtained after Venn diagram analysisAHRRRASA3MORN1KIF25TGFBIUSP35MICBIGSF9BPSD3HLA-FGNASATP11AHOXC4RARAPTPRN2CDH1LINE-1RUNX3CDKN2ASOCS1
Genes (19): AHRR, ATP11A, CDH1, CDKN2A, GNAS, HLA-F, HOXC4, IGSF9B, KIF25, MICB, MORN1, PSD3, PTPRN2, RARA, RASA3, RUNX3, SOCS1, TGFBI, USP35
